Paper: PMC7163660
Source: Rummagene, which extracts columns of genes from supplementary tables. Genes are given as human symbols even where the study used another organism, and not in the table's order.

Column: CAC2-40-105-s007.xlsx-Suppl_Table_S6-Suppl_Table_S6
Caption: Supporting Information  Click here for additional data file
Genes (714): ABCD3, ACADM, ACOT11, ACOT7, ACTRT2, ADGRB2, ADGRL2, ADGRL4, ADPRS, AGBL4, AGMAT, AGO1, AGO3, AGO4, AGTRAP, AHCYL1, AHDC1, AIRIM, AJAP1, AK5, AKIRIN1, AKR1A1, AKR7A2, AKR7A3, ALDH4A1, ALG6, ALPL, AMIGO1, AMPD1, AMPD2, ANGPTL1, ANGPTL7, ARHGEF10L, ARHGEF16, ARHGEF19, ARID1A, ARTN, ASB17, ATAD3A, ATAD3B, ATAD3C, ATG4C, ATP13A2, ATP1A1, ATP5IF1, ATP6V0B, ATPAF1, AURKAIP1, B3GALT6, B4GALT2, BARHL2, BCAR3, BCAS2, BCL10, BMP8A, BMP8B, BRDT, BSDC1, BSND, BTBD8, C1QA, C1QC, C1QTNF12, C1orf122, C1orf159, C1orf174, C1orf210, C1orf52, C8A, C8B, CA6, CACHD1, CALML6, CAMK2N1, CAMTA1, CAP1, CAPZA1, CAPZB, CASP9, CASQ2, CASZ1, CATSPER4, CC2D1B, CCDC17, CCDC24, CCDC27, CCDC28B, CCN1, CCNL2, CD2, CD52, CD53, CD58, CDA, CDC20, CDC42, CDCA8, CDCP2, CDKN2C, CEPT1, CFAP57, CFAP74, CHD5, CHI3L2, CHIA, CITED4, CLCA1, CLCA2, CLCA4, CLCC1, CLCN6, CLCNKA, CLCNKB, CLSPN, CLSTN1, CNKSR1, CNN3, COL16A1, COL8A2, COL9A2, CORT, CPT2, CPTP, CROCC, CRYZ, CSF3R, CSMD2, CTBS, CTH, CTNNBIP1, CTPS1, CTRC, CTTNBP2NL, CYB561D1, CYP2J2, CYP4A11, CYP4B1, CYP4X1, CYP4Z1, DAB1, DBT, DDAH1, DDI2, DDOST, DENND2C, DENND2D, DEPDC1, DFFA, DFFB, DHCR24, DHDDS, DHRS3, DIO1, DIPK1A, DIRAS3, DISP3, DLGAP3, DMAP1, DMBX1, DMRTB1, DNAI3, DNAI4, DNAJB4, DNAJC11, DNAJC16, DNAJC8, DNALI1, DNASE2B, DNTTIP2, DOCK7, DPH2, DPYD, DR1, DVL1, DYNLT5, EBNA1BP2, ECE1, ECHDC2, EEIG2, EFHD2, EIF2B3, EIF3I, EIF4G3, ELAPOR1, ELAVL4, ELOA, ELOVL1, EMC1, EPB41, EPHA10, EPHA2, EPHB2, EPS15, ERMAP, ERRFI1, ESPN, EVI5, EXOSC10, EXTL1, EYA3, F3, FAAH, FABP3, FAF1, FAM110D, FAM43B, FAM76A, FBLIM1, FBXO2, FBXO42, FBXO44, FBXO6, FCN3, FGGY, FGR, FHAD1, FHL3, FNBP1L, FNDC5, FNDC7, FOXD2, FOXD3, FOXE3, FPGT, FUCA1, GADD45A, GALE, GBP1, GBP2, GBP3, GBP4, GBP5, GFI1, GIPC2, GJA10, GJA4, GJB3, GJB4, GJB5, GLMN, GLRX2, GMEB1, GNAI3, GNB1, GNG12, GNG5, GNG8, GNL2, GPATCH3, GPBP1L1, GPHRA, GPN2, GPR153, GPR157, GPR3, GPR61, GPSM2, GPX7, GRHL3, GRIK3, GSTM2, GSTM4, GSTM5, GTF2B, GUCA2A, H6PD, HAO2, HCRTR1, HDAC1, HECTD3, HES2, HES4, HES5, HEYL, HFM1, HIPK1, HIVEP3, HMGB4, HMGCL, HMGCS2, HMGN2, HNRNPR, HOOK1, HP1BP3, HPCA, HPCAL4, HSD3B1, HSD3B2, HSPB7, HSPG2, HTR1D, HYI, ICMT, ID3, IFNLR1, IFT25, IGSF21, IGSF3, IL12RB2, IL22RA1, IL23R, INKA2, INPP5B, INSL5, INTS11, IPO13, IQCC, ITGB3BP, JAK1, JUN, KCNA2, KCNA3, KCNAB2, KCND3, KCNQ4, KDF1, KHDRBS1, KIAA0319L, KIAA2013, KIF17, KIF1B, KIFAP3, KLF17, KLHDC7A, KLHL17, KLHL21, KLHL27, KPNA6, KTI12, L1TD1, LAMTOR5, LAPTM5, LCK, LDLRAD1, LDLRAP1, LEPR, LEPROT, LRIG2, LRP8, LRRC40, LRRC41, LRRC42, LRRC47, LRRC8B, LRRC8C, LRRIQ3, LSM10, LUZP1, LYPLA2, LZIC, MACF1, MACO1, MAD2L2, MAGI3, MAGOH, MAN1C1, MANEAL, MAP3K6, MAP7D1, MARCKSL1, MASP2, MAST2, MATN1, MCOLN2, MCOLN3, MECR, MED18, MED8, MEGF6, MFN2, MIA3, MIER1, MIGA1, MKNK1, MMEL1, MMP23B, MORN1, MOV10, MPL, MRPL20, MRPL37, MRPS15, MRTO4, MSH4, MTF1, MTF2, MTFR1L, MTHFR, MUTYH, MYCBP, MYCL, MYOM3, MYSM1, NADK, NASP, NBL1, NBPF1, NBPF3, NCDN, NDC1, NDUFS5, NECAP2, NEGR1, NEXN, NFIA, NFYC, NHSL3, NKAIN1, NMNAT1, NOC2L, NOL9, NOTCH2, NPHP4, NR0B2, NRAS, NRDC, NSUN4, NT5C1A, NTNG1, NUDC, ODF2L, OMA1, OPRD1, OSBPL9, OTUD3, OVGP1, OXCT2, P3H1, PABPC4, PADI1, PADI2, PADI3, PADI4, PAFAH2, PALMD, PANK4, PAQR7, PARK7, PARS2, PATJ, PAX7, PDIK1L, PDZK1IP1, PEF1, PER3, PEX10, PEX14, PGD, PGM1, PHACTR4, PHC2, PHF13, PHTF1, PIGK, PIGV, PIK3CD, PIK3R3, PINK1, PLA2G2D, PLA2G2E, PLA2G2F, PLA2G5, PLCH2, PLEKHG5, PLEKHM2, PLK3, PLOD1, PMVK, PNRC2, PODN, POMGNT1, POU3F1, PPCS, PPIE, PPIH, PPM1J, PPP1R8, PPT1, PRAMEF10, PRAMEF12, PRAMEF13, PRAMEF2, PRAMEF4, PRDM16, PRDM2, PRDX1, PRKAA2, PRKACB, PRKCZ, PRMT6, PRPF38A, PRPF38B, PRXL2B, PSMB2, PTAFR, PTCH2, PTGER3, PTGFR, PTP4A2, PTPN22, PTPRF, PTPRU, PUM1, PUSL1, RAB3B, RAB3GAP2, RAB42, RAP1A, RAVER2, RBMXL1, RBP7, RCAN3, RCC1, RCC2, REG4, RER1, RERE, RHBDL2, RHCE, RHD, RHOC, RLF, RNF11, RNF186, RNF19B, RNF207, RPA2, RPE65, RPL11, RPL22, RPS8, RRAGC, RSBN1, RSPO1, RSRP1, RTCA, RUNX3, RWDD3, S100PBP, SAMD11, SCMH1, SCNN1D, SCP2, SDF4, SDHB, SELENON, SERINC2, SESN2, SFN, SFPQ, SGIP1, SH3BGRL3, SH3GLB1, SLC16A4, SLC1A7, SLC25A24, SLC25A33, SLC2A1, SLC2A5, SLC30A2, SLC35D1, SLC35E2B, SLC44A3, SLC44A5, SLC45A1, SLC5A9, SLC6A17, SLC6A9, SLC9A1, SLFNL1, SNIP1, SPAG17, SPATA1, SPATA6, SPEN, SPSB1, SRRM1, SSBP3, SSU72, SSX2IP, ST3GAL3, ST6GALNAC5, ST7L, STIL, STK40, STMN1, STRIP1, STX12, STXBP3, SVBP, SYCP1, SYF2, SYTL1, SZRD1, TACSTD2, TAF12, TAF13, TAFA3, TAL1, TARDBP, TAS1R1, TAS1R2, TCEA3, TEKT2, TENT5B, TESK2, TFAP2E, TGFBR3, THAP3, THEMIS2, THRAP3, TINAGL1, TM2D1, TMCO2, TMCO4, TMEM125, TMEM222, TMEM39B, TMEM50A, TMEM51, TMEM52, TMEM53, TMEM54, TMEM59, TMEM61, TMEM69, TNFRSF14, TNFRSF18, TNFRSF1B, TNFRSF25, TNFRSF4, TNFRSF8, TNFRSF9, TNNI3K, TOE1, TP73, TPRG1L, TRAPPC3, TRIM33, TRIM62, TRIM63, TRIT1, TSHB, TSLIG1, TSPAN1, TSSK3, TTC22, TTC39A, TTC4, TTLL10, TTLL7, TUT4, TXLNA, TXNDC12, TYW3, UBE2J2, UBE2U, UBE4B, UBIAD1, UBL4B, UBR4, UBXN10, UBXN11, UROD, USP1, USP24, USP33, USP48, UTP11, UTS2, VAMP3, VAV3, VCAM1, VPS13D, VWA1, VWA5B1, WDR47, WDTC1, WNT2B, WNT4, XKR8, YARS1, YBX1, YIPF1, YRDC, YTHDF2, ZBTB17, ZBTB40, ZBTB48, ZC3H12A, ZCCHC17, ZDHHC18, ZFP69, ZFP69B, ZFYVE9, ZMPSTE24, ZMYM1, ZMYM4, ZMYM6, ZMYND12, ZNF362, ZNF436, ZNF593, ZNF644, ZNF683, ZNF684, ZNF691, ZNF697, ZRANB2, ZSCAN20, ZSWIM5, ZYG11A, ZYG11B, ZZZ3

Column: CAC2-40-105-s007.xlsx-Suppl_Table_S6-Unnamed_1
Caption: Supporting Information  Click here for additional data file
Genes (93): AASDHPPT, ACAT1, ALG9, ALKBH8, AMOTL1, ANKRD49, APLP2, ARCN1, ARHGEF12, ATM, ATP5MG, B3GAT1, BACE1, BIRC2, BUD13, C2CD2L, CADM1, CBL, CCDC82, CDON, CENATAC, CEP164, CREBZF, CUL5, DCPS, DCUN1D5, DDX10, DDX25, DDX6, DIXDC1, DLAT, DPAGT1, DYNC2H1, EI24, ELMOD1, FAM76B, FDX1, FXYD6, GLB1L3, GPR83, GRAMD1B, H2AX, HMBS, HSPA8, HSPB2, HTR3A, JAM3, JRKL, KBTBD3, KMT2A, MED17, MSANTD4, MTMR2, NAALAD2, NCAM1, NCAPD3, NFRKB, NKAPD1, NPAT, PAFAH1B2, PCSK7, PKNOX2, PTS, RBM7, RDX, REXO2, RNF214, RNF26, RPS25, SC5D, SIDT2, SLC35F2, SLC36A4, SLC37A4, SNX19, ST3GAL4, STT3A, TBCEL, THYN1, TIMM8B, TLCD5, TMEM126B, TMEM135, TMEM25, TRAPPC4, TTC12, UBE4A, USP28, VPS11, VPS26B, ZNF202, ZPR1, ZW10

Column: CAC2-40-105-s007.xlsx-Suppl_Table_S6-Unnamed_2
Caption: Supporting Information  Click here for additional data file
Genes (105): AIP, ALG8, ANAPC15, ARL2, BAD, BANF1, BRMS1, C11orf24, C11orf68, CCDC85B, CCDC86, CDC42BPG, CDCA5, CFL1, CHKA, CLNS1A, CLP1, CLPB, COA4, COX8A, DDB1, DDIAS, DEUP1, DGAT2, DHCR7, DPP3, DRAP1, EEF1G, ESRRA, FADD, FADS1, FADS2, FAU, FCHSD2, FEN1, FIBP, GAL3ST3, GANAB, GSTP1, INCENP, INTS4, INTS5, KRTAP5-8, LRFN4, LTO1, MAJIN, MARK2, MED19, MEN1, MRPL11, MRPL16, MRPL21, MRPL48, MRPL49, MTA2, NDUFS8, NDUFV1, NUDT22, OTUB1, PELI3, POLA2, POLD3, PPP1CA, PPP1R14B, PRDX5, PRPF19, RAD9A, RBM14, RBM4, RBM4B, RNASEH2C, RNF169, RPS3, SAC3D1, SART1, SELENOH, SF3B2, SLC3A2, SPCS2, SPTBN2, SSRP1, STIP1, TAF6L, TENM4, TIGD3, TIMM10, TM7SF2, TMEM132A, TMEM138, TMEM258, TMEM45B, TRPT1, TTC9C, TUT1, UBXN1, VEGFB, VPS37C, VWCE, WDR74, YIF1A, ZBTB3, ZDHHC5, ZFP91, ZFPL1, ZNRD2

Column: CAC2-40-105-s004.xls-Suppl_Table_S3-Suppl_Table_S3
Caption: Supporting Information  Click here for additional data file
Genes (512): ABCA12, ABCC1, ABCC4, ABTB3, ACBD6, ACOT2, ADGRA3, ADGRB1, AHCY, ALDH18A1, ALG3, ALKBH2, AMH, ANKRD16, APEX1, ASPNAT, ATF4, ATIC, ATP5MC2, ATP5MG, B3GNT5, B4GALNT3, B4GALNT4, BAMBI, BAZ1A, BID, BOLA2B, BOP1, BTF3, BYSL, BZW2, C14orf93, CABLES1, CAD, CALN1, CAMKK2, CAMKV, CAPN15, CBLN1, CBS, CCDC51, CCDC85B, CCDC88C, CCNB1, CCNB1IP1, CCT3, CCT4, CCT7, CCT8, CD320, CDCA4, CDT1, CEACAM19, CENPP, CENPV, CEP72, CFAP68, CHCHD6, CHEK1, CHEK2, CHODL, CITED1, CKMT1A, CKS2, CLEC2D, CLN6, CLNS1A, CMBL, CMSS1, CNIH4, CNNM1, COA4, COX6B1, COX7C, CPLX1, CPLX3, CPNE7, CREB3L4, CRYGD, CUX2, DCAF4, DCTPP1, DCUN1D5, DDR2, DDX1, DDX10, DDX39A, DECR2, DHPS, DHRSX, DHX33, DHX37, DIMT1, DIPK1B, DKC1, DLL3, DLX5, DLX6, DNAH14, DNAJC12, DNAJC5G, DOC2A, DPP7, DTD2, DUS3L, DUSP4, E2F3, EARS2, EBPL, ECSIT, EEF1B2, EEF1D, EEF1G, EEF2, EEF2K, EIF3B, EIF3E, EIF3H, EIF4A1, EIF4B, EIF4EBP1, EMILIN1, EPB41L4A, ERBB4, ERCC1, EXO1, EXOSC5, EXOSC7, FABP6, FAM13A, FAM162B, FAM216A, FARSB, FBL, FBXO46, FEZ1, FJX1, FKBP10, FOXC1, FRMD4B, FZD2, GABRA5, GADD45GIP1, GAL, GALNT14, GAPDH, GAR1, GART, GATAD2A, GDAP1L1, GLDC, GMPS, GNG4, GNL3, GPR19, GRPEL1, GSTP1, GTPBP1, H1-3, H2AC4, H2AX, HEATR1, HIKESHI, HK2, HMBS, HMGA1, HMGB3, HNRNPA1, HNRNPC, HOXD10, HPDL, HSPD1, HSPE1, IDH2, IFRD2, IGFBP2, IMPDH2, INF2, IPO4, IPO5, ISOC2, ITPRIPL1, JAGN1, KANSL3, KATNB1, KCNF1, KCTD8, KIAA1958, KIF26A, KLHL13, KLHL25, KLRG2, KXD1, LAPTM4B, LAS1L, LCE1A, LDHA, LDHB, LMO3, LRRN1, LSM4, LSM7, LY6E, LYAR, MAP2K2, MCAT, MCM5, MCRIP2, MCTS1, ME3, METAP1D, METAP2, MEX3A, MIF, MND1, MPST, MRPL11, MRPL15, MRPL23, MRPL3, MRPL36, MRPL48, MRPL52, MRPS12, MRPS2, MRPS25, MRPS27, MTAP, MTHFD1, MTHFD1L, MTHFD2, MTHFD2L, MYOZ3, NACA, NACA2, NAP1L1, NARS2, NCAN, NCAPD3, NDUFAF2, NETO2, NFIB, NHP2, NKAPD1, NME1, NME2, NME4, NOA1, NOB1, NONO, NOP16, NOP53, NPM1, NPM3, NPPA, NPPC, NPW, NR2C2AP, NT5DC3, NTHL1, NUCLEOLIN, NUDT11, OCIAD2, ODC1, OLA1, OLFM3, P2RX5, PABPC1, PAICS, PCOLCE, PDE4A, PDGFRA, PDLIM4, PDSS1, PDZRN3, PES1, PFAS, PFKFB3, PFKM, PGK1, PHB2, PHF21B, PHGDH, PIF1, PLCE1, PLD6, PLEKHG3, PLEKHG4B, PMAIP1, PNMA6A, POLR1D, POLR1E, POLR2F, POLR2H, POLR2I, POLR3D, POPDC3, PPA1, PPA2, PPAT, PPEF1, PPIF, PPP1R14B, PPP2R3B, PPRC1, PRDX4, PRMT1, PROK2, PRRX2, PRSS12, PSAT1, PSMG1, PTDSS1, PTRH2, PUS1, PUS7, PVR, PYCR1, QTRT1, RAB33A, RABEPK, RACK1, RAD18, RAN, RANBP1, RASL10B, RBM15B, RBMX, RBMX2, RFLNA, RNASEH2A, RNASEH2C, RNF113A, RPL10, RPL10A, RPL10L, RPL12, RPL13, RPL13A, RPL14, RPL15, RPL18, RPL18A, RPL22L1, RPL23, RPL23A, RPL24, RPL28, RPL29, RPL3, RPL31, RPL32, RPL35, RPL35A, RPL36, RPL36A, RPL36AL, RPL37, RPL38, RPL39, RPL4, RPL41, RPL7A, RPL8, RPL9, RPLP0, RPS11, RPS13, RPS14, RPS15, RPS15A, RPS16, RPS17, RPS19, RPS20, RPS21, RPS24, RPS25, RPS26, RPS28, RPS29, RPS3, RPS3A, RPS4X, RPS5, RPS6, RPS7, RPUSD4, RRP1, RRP1B, RRP9, RSL1D1, RTRAF, RUVBL1, RUVBL2, SAAL1, SACK1D, SARS2, SCD, SCFD2, SERPINF1, SFXN4, SGF29, SHC3, SHMT2, SINHCAF, SLC16A1, SLC19A1, SLC19A2, SLC1A5, SLC25A5, SLC25A6, SLC30A3, SLC35F2, SLC38A5, SLC6A8, SLC7A1, SLC7A5, SLCO4A1, SLIT1, SLITRK4, SLX9, SMARCC1, SMIM7, SMO, SNRPA, SNRPD1, SNRPD2, SNRPE, SNRPF, SOHLH2, SORCS3, SRD5A3, SRPRB, SSR2, SSR4, ST13, ST6GAL2, STT3A, SULF2, SUSD5, TAF1D, TAFA5, TATDN1, TBL3, TCF3, TEAD4, TENM4, TEX10, TEX15, TGIF2, THEM6, THG1L, THOC6, TICRR, TIMM13, TIMM50, TIMM8B, TIMM9, TKT, TLCD3B, TMA16, TMEM100, TMEM126A, TMEM258, TMEM97, TMLHE, TNFRSF10B, TOMM22, TOMM40, TOP1MT, TP53, TP53RK, TRAP1, TRIM28, TRIM54, TRMT1, TTLL12, TWIST1, TWNK, TXN, U2AF1, UBA52, UBE2C, UBE2S, UCK2, UNG, UQCC2, VARS1, VAX2, VDAC1, VWCE, WDR12, WDR3, WDR74, WNK2, ZC3H8, ZDHHC22, ZDHHC9, ZMYND19, ZNF114, ZNF124, ZNF219, ZNF239, ZNF485, ZNF525, ZNF581, ZNF616, ZNF630, ZNF695, ZNF74, ZNF787

Column: CAC2-40-105-s003.xlsx-Suppl_Table_S2-Unnamed_1
Caption: Supporting Information  Click here for additional data file
Genes (268): ABCA1, ABHD17B, ADAM10, ADAMTS17, ADCY3, ADGRB2, ADPRHL1, ADSS2, AEN, AKAP10, ALDH18A1, ALX4, AMPD2, ANGPT2, ANXA6, APOA5, ARF6, ARHGAP20, ARMC6, ARRDC3, ASPHD1, ASS1, ATAD3A, ATAD3B, ATOSB, ATP5MC1, ATP6V0B, ATXN7L2, B3GALT2, B4GALT2, BARHL1, BATF3, BCL2, BCL7C, BEND4, BMP2K, C9orf85, CA14, CACNA1D, CAMKV, CCDC191, CCDC6, CDC14A, CEBPB, CELF1, CHRM1, CHST11, CIART, CLCN2, CMTM8, CNST, COL2A1, COPS7A, CTBP2, CTIF, CTSF, DCHS1, DCTPP1, DCUN1D4, DLC1, DLX1, DNAJB9, DNMT3A, DUSP4, E2F8, EIF3J, EIF4B, EIF4G1, ELOVL6, EN2, ENOPH1, ENPP6, EPB41, ESYT1, ETV1, FBL, FGF11, FGF6, FHOD1, FKBP10, FKBP5, FLT3, FOXJ3, FOXO3, G6PC3, GADD45B, GADD45G, GCSH, GIT1, GJA1, GNA13, GPC3, GPD1, GPS1, GRIN2A, GRK6, GTPBP1, HBP1, HHIP, HMGN2, HMOX1, HOXB7, HOXC13, HPCA, HRH3, HS3ST3A1, HSPA9, HSPD1, HSPE1, HYAL2, IGF2BP1, IL1RAPL1, IPO13, IPO4, IQGAP2, JADE1, JPH1, KANSL1L, KAT6A, KCNK5, KDM3A, KIAA0586, KICS2, KLF10, KLF11, KLHL28, KRTCAP2, LAP3, LHX9, LIG3, LIN28A, LMNB1, LPCAT4, MAEL, MAP7, MAPKAPK3, MAX, MCM8, MFHAS1, MIA2, MINK1, MNT, MON1A, MTHFD1, MXD4, MYCL, NDUFS1, NEFM, NEUROD2, NEUROD6, NKX2-2, NOP56, NPM1, NR1D1, NR5A1, NRAS, NRXN1, NUP153, NXPH1, OSR1, PA2G4, PABPC1, PABPC4, PANK3, PCDHA10, PDIA2, PDK2, PES1, PFKFB3, PFN1, PLA2G4A, PLAG1, PLAGL1, POGK, POLR3A, POLR3E, POU3F1, PPARGC1B, PPAT, PRDX4, PRKCE, PRKCG, PRMT1, PRR7, PSEN2, RAB2A, RAB30, RAD9A, RAMP2, RBBP6, RBM3, RCL1, RCOR2, RIDA, RNF128, RNF43, RPIA, RPL13A, RPL22, RPUSD4, RSPO2, RTN4RL2, RUNX2, RXRB, SC5D, SCFD2, SCRT2, SCYL1, SEMA3F, SEMA7A, SEZ6L, SFXN2, SGTB, SH3KBP1, SLC12A5, SLC17A2, SLC20A1, SLC25A33, SLC38A5, SLC43A1, SLC9A5, SNCAIP, SOCS5, SOX12, SRP72, ST6GAL1, STAT3, STMN4, SYBU, SYNRG, TAFA4, TEF, TESK2, TET2, TIAL1, TIMM10, TIMM9, TLE3, TMED10, TOGARAM1, TOP1, TPM2, TRMT2A, TXLNG, U2AF2, UBA1, UBR4, UBXN1, USP2, USP34, UTP18, VARS2, VGF, VPS16, VPS50, VWA2, WBP2, WEE1, WWP2, XRN2, YBX1, ZCCHC7, ZFP91, ZHX2, ZMYM6, ZNF296, ZNF565, ZZZ3
